Source: Rummagene, which extracts columns of genes from supplementary tables. Genes are given as human symbols even where the study used another organism, and not in the table's order.

Genes (14): FABP9, ASRGL1, HIBADH, CYB5D1, NDUFS8, CFAP161, NDUFS6, LMNA, HSPE1, DNALI1, MACF1, GPX4, CYC1, RSPH9
Column: 41598_2024_Article_57876.nxml-Table_2-Symbol

Paper: PMC10985004
